Paper: PMC12363384 (part 1 of 22)
Gene lists read by software from the paper's tables and supplementary files (Rummagene). Names were converted to human gene symbols, whatever the organism studied; row order is not kept.

Column: FSB2-39-e70951-s008.xlsx-DS2_4-Unnamed_2
Genes (2398): A2ML1, AAAS, AARD, AARS1, AARSD1, AASS, ABCB6, ABCB7, ABCG2, ABHD1, ABHD12, ABHD15, ABHD16A, ABHD17A, ABHD4, ABHD8, ABI3, ABITRAM, ABR, ABRACL, ABTB2, ACAA1, ACACB, ACADM, ACADVL, ACAT2, ACBD3, ACBD6, ACCS, ACER2, ACKR3, ACKR4, ACOD1, ACOT8, ACOT9, ACP1, ACP2, ACP4, ACP5, ACSL5, ACTA2, ACTG2, ACTL6A, ACTR10, ACTR1A, ACTR6, ACVR2A, ACVRL1, ACYP1, ADAM15, ADAMTS5, ADAMTS8, ADAMTSL5, ADAR, ADCK5, ADCY4, ADGRE1, ADGRF5, ADGRL4, ADI1, ADIPOR1, ADPGK, ADPRH, ADRB1, ADRB2, ADSS1, AEN, AFAP1L1, AFF1, AGAP2, AGAP3, AGO1, AGO2, AGO4, AGPAT1, AGPAT3, AGPAT4, AGPS, AGRN, AHCTF1, AHDC1, AHSA1, AIDA, AIFM2, AK4, AKAP1, AKAP13, AKAP7, AKR7A2, AKT1S1, ALAS1, ALCAM, ALDH16A1, ALDOC, ALG3, ALG6, ALPK1, ALS2, AMBRA1, AMOTL1, ANGPTL1, ANGPTL4, ANKFY1, ANKMY2, ANKRD1, ANKRD12, ANKRD16, ANKRD28, ANO6, ANOS1, ANP32A, ANP32B, ANXA1, ANXA11, AOC3, AP1AR, AP1M1, AP2A2, AP2S1, AP3S1, AP4M1, APCDD1, APELA, APEX1, APEX2, APLNR, APOL3, APOLD1, ARAP2, ARF3, ARF5, ARFRP1, ARHGAP15, ARHGAP17, ARHGAP18, ARHGAP28, ARHGDIA, ARHGEF11, ARHGEF15, ARHGEF3, ARHGEF40, ARID5A, ARID5B, ARL3, ARL5A, ARL5B, ARL6, ARL6IP1, ARL6IP4, ARL6IP5, ARMC5, ARMC6, ARMC9, ARMH3, ARPC1A, ARPC1B, ARPC4, ARRB2, ARRDC3, ARRDC4, ARSD, ARSG, ARSH, ART3, ARV1, ASAP1, ASB13, ASCC2, ASIC2, ASL, ASPHD2, ASS1, ATAD1, ATF2, ATF6, ATF7, ATG14, ATG9A, ATL3, ATM, ATOX1, ATP10A, ATP10D, ATP1B3, ATP5F1A, ATP5F1B, ATP5F1D, ATP5IF1, ATP5MC3, ATP5ME, ATP5MF, ATP5MJ, ATP5PB, ATP5PF, ATP5PO, ATP6AP1, ATP6V0E2, ATP6V1B2, ATP6V1D, ATP8B4, ATXN10, ATXN3, ATXN7, ATXN7L1, AURKAIP1, AZI2, B2M, B3GALT2, B3GALT6, B3GAT3, B3GNT2, B3GNT3, B3GNT9, B4GALT2, B4GALT7, B4GAT1, BABAM1, BACE2, BAD, BAG1, BAHCC1, BAHD1, BATF2, BAX, BAZ1A, BBIP1, BBLN, BBS2, BBS4, BBX, BCKDHA, BCKDK, BCL2L12, BCL2L14, BCL2L15, BCL6B, BEND4, BFAR, BHLHE41, BID, BIRC6, BIVM, BLOC1S5, BLZF1, BMAL1, BMAL2, BMP1, BMPR2, BOC, BOD1, BOLA3, BPHL, BPNT1, BRD2, BRI3, BRWD1, BSG, BTBD2, BTBD6, BTBD7, C1GALT1C1, C1QB, C1QC, C2, C2CD2, C2CD3, C3AR1, C4A, CABP7, CACFD1, CACNB3, CACYBP, CADM4, CADPS, CALCOCO2, CALCRL, CALM3, CAMK1D, CAMLG, CAMTA2, CAPZB, CARD6, CARS1, CASKIN1, CASP4, CASP6, CASP7, CASP8, CASQ1, CAST, CAT, CBLB, CBLL1, CBLN2, CBLN3, CBX2, CCDC106, CCDC138, CCDC141, CCDC15, CCDC28B, CCDC43, CCDC50, CCDC6, CCDC82, CCL20, CCL22, CCL24, CCL8, CCR5, CCS, CCT6A, CCZ1, CD101, CD14, CD180, CD209, CD248, CD274, CD34, CD38, CD40, CD47, CD53, CD58, CD68, CD69, CD80, CD81, CD82, CD93, CD96, CD99, CDADC1, CDC16, CDC20, CDC25B, CDC37, CDC40, CDC42EP5, CDCA4, CDH2, CDHR4, CDHR5, CDIPT, CDK18, CDK2, CDK2AP1, CDK4, CDK9, CDKN1A, CDKN2AIP, CDPF1, CDT1, CENPA, CENPB, CENPI, CEP131, CEP152, CEP43, CERS1, CETN3, CFAP97, CFL1, CFLAR, CGAS, CGGBP1, CHAF1B, CHCHD10, CHD4, CHMP1A, CHMP2A, CHMP5, CHRAC1, CHST1, CHST10, CHST14, CHST15, CHTOP, CHURC1, CIAO1, CIAPIN1, CIB1, CIBAR1, CIITA, CISD1, CIZ1, CLCN6, CLEC1A, CLEC4F, CLEC6A, CLECL1, CLIC2, CLPP, CLTC, CMKLR1, CMPK2, CMTM8, CMTR1, CMTR2, CMYA5, CNGB1, CNN3, CNOT10, CNOT4, CNOT6L, CNOT9, CNP, CNPPD1, CNPY2, CNPY3, CNPY4, COG6, COG7, COL15A1, COL4A5, COLGALT1, COMMD10, COMMD3, COMMD6, COMMD7, COMMD9, COMT, COPE, COPG1, COPS2, COPS3, COPS4, COPS5, COPS6, COPS9, CORO1B, CORO2B, COX16, COX5A, COX5B, COX6B1, COX7A1, COX7A2, COX7B, COX8A, COXFA4, CPA6, CPEB4, CPLANE2, CPNE8, CPT1C, CPTP, CRB1, CREB1, CREB3L2, CREBRF, CRELD1, CRHBP, CROT, CRYBG3, CSDC2, CSGALNACT1, CSK, CSNK1G2, CSNK2A2IP, CSNK2B, CSPG5, CSRNP2, CTC1, CTCF, CTDNEP1, CTSS, CTTNBP2NL, CUEDC1, CUL4B, CUTA, CWF19L2, CXCL10, CXCL11, CXCL14, CXCL5, CXCL8, CXCL9, CXCR4, CXXC1, CXXC5, CYB5A, CYB5R1, CYBA, CYLD, CYP20A1, CYREN, CYSLTR2, CZIB, DAB2IP, DAGLA, DAGLB, DAPP1, DAXX, DBF4B, DBNDD1, DCAF11, DCAF13, DCK, DCLRE1B, DCSTAMP, DCTD, DCTN1, DCTPP1, DDB1, DDR2, DDT, DDX1, DDX19A, DDX19B, DDX24, DDX31, DDX39B, DDX3X, DDX46, DDX49, DDX52, DECR2, DEK, DENND3, DENND4C, DENND5B, DENND6A, DESI1, DFFA, DFFB, DGAT1, DGUOK, DHPS, DHRS3, DHRS7, DHX38, DHX58, DIO3, DIPK2B, DKKL1, DMWD, DMXL1, DNAH17, DNAJB2, DNAJC1, DNAJC13, DNAJC18, DNAJC19, DNAJC24, DNAJC7, DNLZ, DNM2, DNMT3A, DNPEP, DNPH1, DOC2B, DOCK1, DOCK9, DPF1, DPH1, DPM1, DPM2, DPY19L1, DPY30, DRAM1, DRAM2, DRG2, DSEL, DTX3L, DTYMK, DUSP11, DUSP15, DUSP16, DUSP5, DUSP6, DVL1, DYM, DYNC1H1, DYNC1I2, DYNC1LI2, DYNLT3, DYSF, EBF4, ECD, ECE2, ECEL1, ECHS1, ECPAS, ECT2, EDF1, EFHD1, EFR3B, EHD4, EI24, EID1, EIF2AK2, EIF2B2, EIF2B3, EIF3I, EIF5, ELF1, ELF2, ELF4, ELK4, ELMO1, ELMO2, ELMOD1, ELOB, ELOC, ELP5, EMC10, EMC9, EMCN, EML3, ENDOG, ENSA, ENTR1, ENTREP3, EOGT, EPC2, EPN3, EPOR, EPS15L1, EPSTI1, ERAP1, ERAP2, ERF, ERG, ERH, ESPNL, ESRRA, ESYT1, ETHE1, ETNK1, ETS2, ETV6, EVI2A, EVI2B, EXOC3L1, EXOC3L2, EXOC7, EXT2, F2RL2, F2RL3, FAAP100, FADS1, FAM107A, FAM110D, FAM111B, FAM124B, FAM13A, FAM167B, FAM168B, FAM171A2, FAM174B, FAM241A, FAM3B, FAM50A, FAM76A, FAM78A, FAM89A, FANCC, FANCM, FAS, FBN2, FBP1, FBXL20, FBXL22, FBXO16, FBXO17, FBXO22, FBXO32, FBXO33, FBXO39, FBXO46, FBXO7, FCER1G, FCER2, FCGR1A, FCGR3A, FCGRT, FCHSD2, FCRL3, FEM1B, FER1L6, FGD1, FGFR1OP2, FHIP1B, FHOD1, FITM1, FITM2, FKBP10, FKBP3, FKBP4, FKBP8, FLI1, FLT1, FLVCR2, FMC1, FMOD, FMR1, FMR1NB, FN3KRP, FNBP4, FNDC4, FNDC5, FOCAD, FOXJ2, FOXN2, FOXN4, FOXP1, FOXS1, FPGS, FREM1, FRMD4B, FRRS1L, FRZB, FSCN1, FUBP1, FUBP3, FUNDC1, FURIN, FUZ, FYTTD1, FZD3, GAB1, GABARAP, GABARAPL1, GABARAPL2, GADD45B, GALE, GALNT1, GALNT18, GALT, GANAB, GANC, GAPT, GARIN4, GART, GAS2L3, GASK1A, GATA6, GBA2, GBGT1, GBP2, GBP4, GBP5, GCG, GCNT3, GDAP2, GDE1, GDF1, GDI1, GDI2, GET1, GFER, GFI1, GFM1, GFM2, GFOD1, GGH, GGNBP2, GHSR, GID8, GIMAP7, GINM1, GINS1, GINS4, GIPC3, GLMP, GLO1, GLRX2, GLT8D1, GLTP, GMFG, GNAI2, GNAQ, GNB1L, GNB2, GNB4, GNG11, GNGT2, GNPAT, GNPDA1, GNPDA2, GOLGA7, GOLGB1, GOLIM4, GOSR1, GPBAR1, GPBP1L1, GPC5, GPIHBP1, GPR137, GPR146, GPR34, GPR63, GPSM1, GPX4, GRAMD1C, GRAMD2B, GRAP, GRB10, GREB1L, GRIN2D, GRINA, GRIPAP1, GRK2, GRK3, GRK6, GRN, GRTP1, GSDMD, GSE1, GSR, GSTP1, GSTT1, GTF2B, GTF2H4, GTF2H5, GTF2I, GTF2IRD1, GTPBP1, GTPBP2, GTSE1, GUCD1, GUCY1A1, GUSB, GXYLT2, H2AZ2, H2BC4, H3-3A, HACD2, HACL2, HADH, HADHA, HADHB, HAGH, HARS1, HAUS7, HAVCR2, HCN2, HCRTR1, HDAC1, HDAC2, HDAC3, HDAC4, HDAC8, HDHD2, HEATR5B, HECA, HECTD2, HEG1, HELB, HEPH, HERC5, HERC6, HES2, HES4, HFE, HIBADH, HIF3A, HINFP, HIRA, HK2, HKDC1, HMBS, HMCES, HMG20B, HMGA1, HMGB1, HMGN1, HNRNPM, HNRNPUL1, HOMER3, HOPX, HORMAD1, HOXB7, HOXB9, HOXC9, HOXD3, HOXD8, HPGDS, HPRT1, HPS3, HS3ST1, HSD17B1, HSD17B12, HSD17B14, HSDL1, HSH2D, HSP90AB1, HSPA12B, HSPBAP1, HTR4, HTRA2, HTRA4, HUWE1, HYAL2, HYCC1, HYCC2, IAH1, IARS2, IBA57, ICA1L, ICMT, IDH2, IDH3A, IDO1, IDUA, IER3, IFI27, IFI35, IFI44, IFI44L, IFI6, IFIH1, IFIT1, IFIT2, IFIT3, IFIT5, IFITM1, IFITM3, IFITM5, IFNAR2, IFT25, IFT38, IGF2R, IGFBP7, IGFLR1, IGSF8, IL15, IL15RA, IL17RC, IL18BP, IL18R1, IL18RAP, IL1B, IL1R2, IL20RA, IL22RA1, IL23A, IL27, IL27RA, IL3RA, IL4I1, IL4R, IL7R, ILDR2, IMPG2, ING2, INKA1, INSL3, INTS10, INTS11, INTS3, IP6K1, IPO11, IQGAP1, IQGAP3, IQSEC1, IRAK1, IRAK3, IRF1, IRF2, IRF3, IRF7, IRF8, IRF9, ISCU, ISG15, ISG20, ITGAE, ITGB1BP1, ITM2B, ITPA, ITPR1, ITPRIPL1, ITPRIPL2, ITSN1, JADE2, JAG1, JAG2, JAK2, JAM3, JCAD, JKAMP, JMJD1C, JMJD7, JMJD8, JPH3, JTB, KANK1, KAT2A, KAT6A, KAZALD1, KBTBD2, KCNA4, KCNAB2, KCND1, KCNH4, KCNJ2, KCNMB1, KCNN1, KCTD2, KCTD5, KDELR1, KDELR3, KDM1A, KDM3A, KDM7A, KHNYN, KIAA0408, KIAA1191, KIF1C, KIF5C, KIFC2, KIFC3, KIT, KLF2, KLHDC3, KLHL12, KLHL18, KLHL20, KLHL22, KLHL4, KLHL8, KLRB1, KMT5A, KPNA1, KPNA2, KPTN, KRR1, KRT75, KRTCAP2, KYAT3, KYNU, LACTB, LAGE3, LAMA4, LAMC1, LAMP2, LAMP3, LAMTOR1, LAMTOR4, LAP3, LAPTM4B, LAYN, LCOR, LDB1, LDB2, LDHB, LDLRAD3, LDLRAD4, LENG1, LENG8, LEPROT, LGALS3BP, LGALS8, LGALS9, LGI2, LHX6, LIFR, LIMK1, LIMK2, LIN7B, LINGO1, LIPA, LITAF, LMBRD1, LMO7, LNPEP, LORICRIN, LPCAT1, LPCAT2, LPP, LRATD2, LRCH1, LRP10, LRP4, LRP6, LRPAP1, LRRC24, LRRC55, LRRC8C, LRRC8D, LRRFIP2, LSM14B, LSM3, LSM4, LSM5, LSM7, LTB, LTBR, LY6E, LYN, LYPLA1, LYPLA2, LYPLAL1, LYSMD2, LYSMD3, LZTR1, MACROH2A1, MAD2L2, MAGED1, MAGEF1, MAGEH1, MAML2, MAMLD1, MAN1C1, MAN2B1, MAP1LC3C, MAP1S, MAP2K2, MAP2K5, MAP3K10, MAP3K13, MAP4, MAP4K5, MAPK12, MAPK1IP1L, MAPKAPK2, MAPRE1, MARCHF9, MARS2, MASP1, MAST3, MASTL, MAT2B, MAVS, MAX, MAZ, MB, MBD4, MBLAC2, MBNL1, MBTPS1, MCC, MCHR1, MCL1, MCM5, MCM6, MCM7, MCRIP1, MCTS1, MDFI, MDH1, MEA1, MED17, MED25, MED4, MEF2C, MEGF6, MEI4, MEIS2, MEMO1, MEN1, MERTK, MESP2, METTL15, MEX3D, MFAP3, MFN2, MFNG, MFSD12, MGAT2, MGAT4B, MGAT5, MID1, MIEF2, MIEN1, MIER1, MINDY4, MITD1, MLF2, MLKL, MLNR, MLST8, MMAB, MMD, MMP11, MMP12, MMP24, MMRN2, MNAT1, MOCOS, MOGAT2, MORC3, MOSPD3, MOV10, MPC1, MPC2, MPG, MPHOSPH8, MPHOSPH9, MPLKIP, MPP1, MPRIP, MPST, MPV17, MR1, MRAP2, MRAS, MRC1, MRNIP, MRPL1, MRPL10, MRPL12, MRPL18, MRPL2, MRPL21, MRPL22, MRPL30, MRPL32, MRPL33, MRPL36, MRPL38, MRPL39, MRPL41, MRPL51, MRPL53, MRPL55, MRPL58, MRPS16, MRPS21, MRPS34, MRPS5, MRPS7, MRPS9, MRTFA, MSH2, MSL2, MST1R, MSTO1, MT-ND5, MT-ND6, MTCH1, MTERF4, MTF2, MTFR1, MTFR1L, MTHFD1, MTHFS, MTMR4, MTMR6, MTMR9, MTO1, MTPAP, MTRFR, MUC1, MX1, MX2, MXD1, MXD4, MYBL1, MYCBP2, MYG1, MYH3, MYL12A, MYL12B, MYL4, MYLK3, MYO19, MYO1A, MYO1D, MYPN, MYRIP, MZT1, N4BP1, N4BP2L2, NAA10, NAA20, NAA35, NAA38, NAGLU, NAMPT, NAP1L4, NAPB, NARS2, NAXE, NBDY, NBN, NCBP2, NCDN, NCEH1, NCF2, NCOA3, NCOA7, NCOR2, NCSTN, NDE1, NDN, NDOR1, NDP, NDRG3, NDST3, NDUFA11, NDUFA12, NDUFA2, NDUFA6, NDUFA7, NDUFAB1, NDUFAF3, NDUFB11, NDUFB4, NDUFB7, NDUFC2, NDUFS6, NDUFS8, NDUFV1, NDUFV3, NECTIN2, NECTIN3, NEDD4, NEDD4L, NELFA, NELFCD, NELFE, NEMF, NENF, NEURL3, NFATC2IP, NFATC4, NFE2L3, NHERF1, NID1, NINJ1, NIPA2, NIPSNAP1, NIPSNAP2, NKIRAS2, NKX3-1, NLRC5, NME2, NME3, NMI, NOD1, NOP10, NOSTRIN, NOVA2, NOX4, NPAS4, NPM3, NPRL2, NPTN, NQO1, NR1D2, NR2F6, NR3C1, NR4A3, NRARP, NRP1, NRP2, NSD3, NSF, NT5C, NT5C3A, NT5DC2, NT5M, NTNG1, NUB1, NUBP2, NUDCD2, NUDT19, NUGGC, NUP85, NUP98, NYNRIN, OAS2, OAT, OAZ2, OBSL1, OCEL1, OCIAD1, OCIAD2, ODC1, OGFR, OGG1, OPTN, ORAI1, ORAI3, ORMDL1, ORMDL3, OSBPL7, OSGIN2, OSMR, OSR2, OTOGL, OTUD3, OTUD4, P2RY1, P2RY12, P2RY6, P3H1, P3H4, PABPC4, PACS2, PACSIN3, PAFAH1B3, PAG1, PAGR1, PAIP2B, PALB2, PALD1, PALM2AKAP2, PALS1, PAM16, PAN2, PANX1, PARM1, PARP1, PARP10, PARP11, PARP12, PARP14, PARP16, PARP8, PARP9, PARVB, PATZ1, PAXIP1, PC, PCDH10, PCDH12, PCDH7, PCDHAC2, PCDHGC3, PCGF3, PCGF5, PCK2, PCMT1, PCMTD1, PCNA, PCYOX1L, PDCD1, PDCD1LG2, PDCD4, PDCD5, PDCD6, PDE12, PDE1B, PDE5A, PDE6D, PDGFB, PDHB, PDK2, PDLIM3, PDSS2, PDZD4, PEBP1, PECAM1, PEG10, PELI2, PERM1, PEX3, PFKFB4, PFKM, PFN1, PFN2, PGAM5, PGAP4, PGF, PGGHG, PGLS, PGM1, PGM2L1, PGPEP1, PGR, PHACTR1, PHB1, PHB2, PHF10, PHF11, PHF3, PHLPP1, PHPT1, PI15, PI4K2A, PIAS1, PIGK, PIGU, PIK3C2B, PIK3CA, PIK3CG, PIK3R2, PIN4, PIP4K2C, PIP5K1C, PITPNM2, PJA2, PKIG, PKN2, PLA2G12A, PLA2G15, PLA2G4B, PLA2G7, PLAUR, PLCH2, PLCXD2, PLCXD3, PLD1, PLEKHA2, PLEKHA3, PLEKHA4, PLEKHA7, PLEKHG5, PLEKHG6, PLEKHH3, PLEKHM2, PLIN3, PLOD3, PLPBP, PLPP3, PLPP7, PLPPR2, PLSCR1, PLSCR2, PLSCR4, PLVAP, PLXNA4, PLXND1, PMAIP1, PMEL, PML, PMM1, PNKD, PNKP, PNPLA6, PNPT1, PNRC2, POFUT3, POLD2, POLD3, POLDIP2, POLE3, POLH, POLR1F, POLR1H, POLR2E, POLR2G, POLR2K, POLR2L, POLR3K, POMK, POP4, POP7, POPDC2, PPA1, PPCDC, PPFIBP1, PPIA, PPM1F, PPOX, PPP1CA, PPP1CB, PPP1R12A, PPP1R13L, PPP1R15B, PPP1R35, PPP1R3B, PPP1R3C, PPP1R7, PPP1R9B, PPP2CB, PPP2R2A, PPP2R3C, PPP2R5C, PPP2R5D, PPP4R2, PPT2, PRAF2, PRDM15, PRDM16, PRDX1, PRDX2, PRDX3, PRDX5, PRELID1, PRICKLE3, PRIM2, PRKACA, PRKCE, PRKCSH, PRMT2, PRMT9, PROS1, PRPF31, PRPSAP1, PRR5, PRRC2C, PRRX2, PRSS53, PRXL2B, PSENEN, PSIP1, PSMA2, PSMA3, PSMA5, PSMA7, PSMB1, PSMB10, PSMB3, PSMB5, PSMB8, PSMB9, PSMC1, PSMC3, PSMD2, PSME1, PSME2, PSME3IP1, PSMF1, PSPC1, PSTPIP1, PTCH1, PTDSS1, PTGES2, PTGR2, PTK2, PTP4A3, PTPMT1, PTPN1, PTPRB, PTPRE, PTPRO, PWWP2B, PWWP3A, PWWP3B, PXK, PYCR1, PYCR2, PYCR3, PYGM, PYGO1, QPCTL, QRICH1, QRICH2, QSOX2, QTRT2, R3HDM4, RAB11B, RAB19, RAB1B, RAB27B, RAB28, RAB2B, RAB34, RAB37, RAB38, RAB39B, RAB3GAP1, RAB5C, RAB5IF, RAB6A, RAB8A, RAB8B, RABAC1, RABGGTB, RAC1, RAD50, RAD9A, RALBP1, RAMP2, RAMP3, RANBP2, RAP2B, RAPGEF3, RAPGEF5, RARB, RARS2, RASGRP3, RASSF1, RASSF2, RB1, RBBP6, RBBP7, RBBP8, RBCK1, RBM18, RBM20, RBM43, RBM45, RBMS1, RBMS2, RBMS3, RBMX2, RBP7, RCBTB1, RCN3, RCOR2, REC8, RECQL, REELD1, REEP1, REEP6, RELL1, RENBP, REP15, RESF1, RETN, RETREG2, RFK, RFLNB, RFTN2, RFX5, RFXAP, RGCC, RHBDD1, RHBDF2, RHNO1, RHOD, RHOF, RHOT2, RIC1, RICTOR, RIGI, RILP, RIMS1, RIN2, RINT1, RIPK1, RIPK2, RIPK3, RIPPLY3, RLF, RMDN2, RMDN3, RNASE6, RNASEH2C, RNASEK, RNASEL, RND3, RNF103, RNF114, RNF122, RNF130, RNF135, RNF139, RNF157, RNF170, RNF19B, RNF215, RNF25, RNF31, RNF38, RNF44, RNF8, RNFT1, RNLS, RNPEPL1, RPA3, RPAIN, RPS27L, RPS6KA2, RPS6KB2, RPS6KL1, RRAGA, RRM1, RSAD2, RSBN1, RSBN1L, RSPO1, RSPO3, RSRC1, RTN4R, RTP4, RUBCN, RUFY1, RUFY3, RYR3, S100A13, S1PR5, SALL1, SAMD4A, SAMD9, SAR1B, SARS2, SASS6, SAT1, SAV1, SBDS, SCAF11, SCAMP4, SCD, SCHIP1, SCLY, SCN1B, SCN3B, SCO1, SDCBP, SDHA, SDHAF3, SDK2, SEC11A, SEC11C, SEC13, SEC24B, SELENON, SELENOT, SEMA6B, SEMA6C, SENP7, SEPHS1, SEPTIN2, SEPTIN7, SERF1A, SERF2, SERINC3, SERPINA12, SERPINB6, SERTAD1, SERTAD2, SERTAD3, SERTM1, SESN2, SETD1B, SETDB1, SF3A1, SF3B5, SFN, SFT2D1, SFXN3, SGO2, SGSM1, SGTA, SH3BGRL3, SH3BP4, SH3D19, SH3GLB1, SH3RF3, SHFL, SHISA5, SHISAL2A, SHOC2, SIGIRR, SIGLEC1, SIGLEC10, SIN3A, SIPA1, SIRPA, SIVA1, SIX1, SIX5, SLAMF7, SLC10A3, SLC15A3, SLC16A13, SLC19A1, SLC25A1, SLC25A11, SLC25A19, SLC25A25, SLC25A28, SLC25A3, SLC25A30, SLC25A36, SLC25A39, SLC28A2, SLC2A6, SLC33A2, SLC35A2, SLC35B2, SLC35E3, SLC35F6, SLC38A3, SLC39A13, SLC39A14, SLC39A3, SLC3A2, SLC41A1, SLC43A1, SLC43A2, SLC46A2, SLC52A2, SLC60A1, SLC6A9, SLC71A1, SLC75A1, SLC8A3, SLC9A5, SLC9D1, SLCO2B1, SLFN11, SLITRK2, SLK, SLPI, SLX1A, SMAD1, SMAD9, SMAP2, SMARCA5, SMARCB1, SMARCD2, SMC6, SMCHD1, SMIM1, SMIM26, SMIM29, SMURF2, SMYD2, SNAI1, SNAPC1, SNAPC2, SNRNP200, SNRNP25, SNRPA1, SNRPD2, SNRPD3, SNRPE, SNRPF, SNRPG, SNRPN, SNUPN, SNX11, SNX14, SNX17, SNX25, SNX4, SNX5, SNX6, SOBP, SOCS1, SOCS2, SOD1, SORBS1, SOSTDC1, SOX18, SP1, SP110, SP140L, SP6, SPATS2L, SPCS1, SPECC1, SPG21, SPIN1, SPINDOC, SPPL2A, SPR, SPRED1, SPRY1, SPRY2, SPSB3, SPTAN1, SPTLC1, SPTLC2, SRA1, SRBD1, SRRM2, SRSF10, SRSF12, SS18L2, SSBP1, SSBP3, SSNA1, SSR1, SSRP1, SSTR2, SSU72, STAG3, STAM2, STARD3, STARD7, STARD8, STAT1, STAT2, STAT4, STAU1, STEEP1, STK11, STK17A, STK25, STK3, STK38L, STMP1, STN1, STOML1, STOML2, STRIP1, STRIP2, STRN4, STUB1, STX12, STX2, STXBP3, SUCLG1, SUDS3, SULT6B1, SUMF1, SUMF2, SUMO2, SUMO3, SUPV3L1, SYCP2, SYNE2, SYNGR1, SYNJ1, SYNM, SYNPO2, TAB2, TAB3, TACC3, TAF1A, TAF3, TAF4B, TAF6, TAGAP, TAL1, TAMM41, TANK, TAP1, TAP2, TAPBP, TAPBPL, TAPT1, TARS1, TARS2, TASL, TAX1BP3, TBC1D22A, TBC1D24, TBC1D4, TBCA, TBCD, TBL1X, TBL3, TC2N, TCAF1, TCEAL1, TCEAL8, TCF15, TCF20, TCF23, TCF7L2, TCN1, TCP1, TCTA, TDP1, TDRD7, TEAD4, TECR, TENT2, TENT4A, TENT4B, TENT5A, TESK1, TET2, TEX261, TEX264, TFAM, TFDP2, TFEC, TFPI, TFRC, TGM2, THAP11, THAP7, THBD, THBS1, THOC2, THOC3, THOC5, TICAM2, TIFA, TIGD3, TIMD4, TIMELESS, TIMM21, TIMM22, TIMM50, TIMM8B, TINAGL1, TINF2, TIPARP, TIPE1, TIPRL, TKFC, TKT, TLCD3A, TLCD4, TLE2, TLE4, TLE5, TLK2, TLR3, TLR4, TM2D2, TM4SF1, TM7SF3, TM9SF2, TMA7, TMBIM6, TMCC1, TMCC3, TMED4, TMEFF2, TMEM101, TMEM106A, TMEM109, TMEM120B, TMEM128, TMEM131, TMEM140, TMEM141, TMEM145, TMEM147, TMEM14A, TMEM14C, TMEM150A, TMEM161A, TMEM167A, TMEM170B, TMEM183A, TMEM208, TMEM230, TMEM240, TMEM254, TMEM255B, TMEM256, TMEM258, TMEM268, TMEM39B, TMEM41A, TMEM43, TMEM47, TMEM50B, TMEM63A, TMEM63B, TMEM74B, TMEM9, TMEM9B, TMOD2, TMTC4, TMUB1, TNFAIP1, TNFRSF1A, TNFRSF1B, TNFRSF25, TNFRSF6B, TNFSF10, TNFSF12, TNFSF13, TNFSF13B, TNFSF18, TNKS, TOLLIP, TONSL, TOP1, TOPORS, TOR1A, TOR1AIP1, TOR1AIP2, TOR2A, TOR3A, TOX4, TP53, TP53BP1, TP53I11, TP53I13, TPD52L2, TPGS1, TPP1, TPRG1L, TPRN, TPX2, TRAF3IP2, TRAF7, TRAFD1, TRANK1, TRAPPC1, TRAPPC10, TRAPPC3, TRAPPC4, TRAT1, TREM1, TREM2, TREX1, TRH, TRIM14, TRIM16, TRIM21, TRIM25, TRIM26, TRIM34, TRIM35, TRIM38, TRIM4, TRIM47, TRIM5, TRIM56, TRIM68, TRIM8, TRIOBP, TRIP12, TRMT112, TRMT13, TRPS1, TRPV2, TSC22D1, TSKU, TSLIG3A, TSPAN14, TSPAN15, TSPAN3, TSPAN31, TSPAN32, TSPAN9, TTC17, TTC33, TTC4, TTC7B, TTLL12, TTPAL, TUBA1A, TUBB, TUBB2A, TUBG1, TUFM, TUT7, TXN2, TXNDC12, TXNDC5, TXNL1, TXNL4A, TXNL4B, TXNRD2, TYK2, TYSND1, UBA3, UBA7, UBAC1, UBASH3B, UBE2B, UBE2J1, UBE2L6, UBE2M, UBE2Z, UBE4B, UBL4A, UBL5, UBQLN4, UBQLNL, UBR1, UBR4, UBXN6, UEVLD, UFC1, UFD1, UGCG, UHRF1, UNC119, UNC45B, UNC50, UNC93B1, UPB1, UPF2, UPRT, UQCC2, UQCC3, UQCC5, UQCR10, UQCR11, UQCRQ, URB2, URM1, UROD, USF1, USF2, USHBP1, USP1, USP18, USP21, USP25, USP32, USP34, USP37, USP4, USP42, USP48, USP5, USP54, UTP14A, UTP23, UTRN, UVRAG, UXS1, VAMP1, VAMP7, VAPB, VASH1, VAT1, VCPIP1, VDAC3, VIPAS39, VIRMA, VKORC1, VMA12, VPS11, VPS13C, VPS26B, VPS26C, VPS33A, VPS37A, VPS37D, VPS50, VPS53, VPS54, VRK1, VSTM2L, VTI1B, VWA1, VWCE, VWF, VXN, WAC, WARS1, WASHC4, WDCP, WDFY1, WDR25, WDR3, WDR41, WDR45, WDR54, WDR91, WHAMM, WNT6, WNT9B, WWP1, XAF1, XG, XIAP, XPO1, XPO7, XRN1, XRN2, XTBD1, XYLT2, YARS1, YIF1A, YIF1B, YIPF2, YIPF3, YPEL3, YTHDC2, ZBED8, ZBP1, ZBTB14, ZBTB21, ZBTB33, ZC3H11A, ZC3H12C, ZC3H13, ZC3HAV1, ZC3HAV1L, ZCCHC14, ZCCHC17, ZCCHC2, ZCCHC8, ZDHHC17, ZDHHC3, ZDHHC8, ZEB2, ZFPM1, ZFPM2, ZFTA, ZFYVE26, ZMYM1, ZNF197, ZNF207, ZNF226, ZNF23, ZNF235, ZNF263, ZNF281, ZNF292, ZNF326, ZNF35, ZNF358, ZNF366, ZNF383, ZNF384, ZNF428, ZNF462, ZNF503, ZNF526, ZNF555, ZNF565, ZNF575, ZNF584, ZNF628, ZNF638, ZNF644, ZNF654, ZNF710, ZNF853, ZNFX1, ZNHIT1, ZNHIT3, ZSCAN16, ZUP1

Column: FSB2-39-e70951-s008.xlsx-DS2_10-Unnamed_4
Genes (642): A2ML1, AARD, AARSD1, ABRACL, ACAA1, ACCS, ACER2, ACP1, ACP5, ACTL6A, ACTR6, ADI1, ADRB1, ADSS1, AEN, AGAP2, AGO4, AGPS, AHDC1, AK4, AKR7A2, ALAS1, ALCAM, ANGPTL4, ANKRD16, ANO6, ANP32B, AOC3, APCDD1, APEX1, ARAP2, ARF5, ARHGAP28, ARHGEF40, ARL3, ARL5B, ARL6, ARMC9, ASL, ASS1, ATF2, ATF6, ATF7, ATG14, ATM, ATP10D, ATP1B3, ATP5F1A, ATP5F1B, ATP5F1D, ATP5ME, ATP5MF, ATP5MJ, ATP5PB, ATP5PO, ATP6V1D, ATXN10, BABAM1, BACE2, BAD, BBS2, BEND4, BRI3, BTBD2, C2CD3, CACNB3, CALM3, CAPZB, CAT, CBLB, CBX2, CCDC106, CCDC43, CCDC50, CCL22, CCL24, CCS, CD101, CD14, CD209, CD248, CD82, CD99, CDC16, CDC20, CDC25B, CDC42EP5, CDCA4, CDIPT, CDK2, CDK2AP1, CDK9, CENPA, CENPB, CEP131, CEP43, CETN3, CFL1, CHAF1B, CHCHD10, CHMP1A, CHMP2A, CHRAC1, CHTOP, CHURC1, CIB1, CLECL1, CMTM8, COL15A1, COLGALT1, COMMD10, COMT, COPS3, COPS5, COPS6, COPS9, COX16, COX5A, COX6B1, COX7B, COXFA4, CPNE8, CRB1, CREB3L2, CREBRF, CRHBP, CSK, CSNK2B, CUEDC1, CUTA, CXXC1, CXXC5, CYB5A, CYB5R1, CYBA, CYP20A1, CZIB, DAGLB, DBNDD1, DCTD, DCTPP1, DDR2, DDT, DDX39B, DESI1, DFFA, DGUOK, DHPS, DHRS7, DHX38, DIPK2B, DKKL1, DMWD, DNAH17, DNAJC19, DNAJC24, DNLZ, DNM2, DNPH1, DOCK9, DPF1, DPM2, DPY19L1, DPY30, DYNC1I2, DYNLT3, EBF4, ECD, ECHS1, EDF1, EID1, EIF3I, ELMO1, ELOB, ELOC, EMCN, EPN3, ERF, EXOC3L2, EXOC7, F2RL2, F2RL3, FADS1, FAM13A, FAM168B, FBXO17, FER1L6, FHOD1, FKBP10, FLT1, FNDC5, FOXJ2, FOXN2, FOXN4, FPGS, FREM1, FRRS1L, FRZB, GABARAP, GABARAPL2, GALT, GASK1A, GBA2, GCG, GCNT3, GDI1, GDI2, GGNBP2, GINM1, GMFG, GNB2, GNPDA1, GNPDA2, GOLGA7, GOLGB1, GPX4, GRAP, GSR, GSTP1, GTF2H5, GTPBP2, GTSE1, GUSB, H2AZ2, H3-3A, HADH, HADHA, HAGH, HDAC1, HDAC2, HDAC4, HDAC8, HDHD2, HECA, HES2, HIBADH, HK2, HKDC1, HMBS, HMGB1, HNRNPM, HNRNPUL1, HOPX, HOXC9, HOXD8, HSDL1, HSP90AB1, HSPA12B, HTR4, HUWE1, IDH2, IER3, IFT38, IGFBP7, IGFLR1, IL18R1, IL1R2, IL22RA1, ILDR2, ISCU, ITGAE, ITSN1, JAG1, JAG2, JAM3, JKAMP, JMJD7, JTB, KAZALD1, KDM3A, KIAA0408, KIF1C, KLHL12, KLHL4, KLHL8, KMT5A, KRR1, KRTCAP2, LACTB, LAMA4, LAMC1, LAMTOR1, LAMTOR4, LAPTM4B, LDHB, LGI2, LMBRD1, LRATD2, LRPAP1, LRRFIP2, LSM5, LSM7, LTB, LYPLAL1, LYSMD3, MACROH2A1, MAGEF1, MAP2K2, MAP2K5, MAP3K13, MAP4K5, MAPK12, MAPKAPK2, MARS2, MAZ, MBLAC2, MDH1, MEMO1, MERTK, MESP2, METTL15, MFAP3, MGAT2, MIEF2, MIEN1, MLST8, MMP11, MMRN2, MOGAT2, MOSPD3, MPC1, MPC2, MPLKIP, MPP1, MPRIP, MPV17, MRAP2, MRAS, MRC1, MRPL10, MRPL18, MRPL21, MRPL30, MRPL33, MRPL39, MRPL41, MRPL51, MRPL53, MRPL58, MRPS16, MRPS21, MRPS5, MRPS7, MSL2, MSTO1, MT-ND5, MTCH1, MTHFS, MTMR4, MTMR6, MTPAP, MTRFR, MUC1, MYH3, MYL12A, MYL12B, MYLK3, MYO19, MYO1A, MYPN, NAA10, NAA20, NAA38, NAGLU, NCOR2, NDE1, NDN, NDUFA11, NDUFA2, NDUFA6, NDUFA7, NDUFAF3, NDUFB11, NDUFB7, NDUFC2, NDUFV1, NDUFV3, NEDD4, NELFE, NENF, NINJ1, NIPSNAP1, NIPSNAP2, NKX3-1, NOX4, NPTN, NQO1, NR1D2, NRARP, NT5M, NTNG1, NUDCD2, OAZ2, ORMDL3, OSGIN2, P2RY1, P3H4, PAFAH1B3, PAGR1, PAM16, PAN2, PARP11, PARVB, PCDHAC2, PCMTD1, PDCD5, PDE6D, PDHB, PDK2, PEBP1, PERM1, PFKFB4, PFKM, PFN1, PFN2, PGAP4, PGM1, PGM2L1, PHB2, PHF3, PHPT1, PI4K2A, PIK3CG, PIK3R2, PJA2, PLCH2, PLCXD3, PLD1, PLEKHA2, PLEKHM2, PLIN3, PLPBP, PLPP7, POLR1H, POP7, PPCDC, PPP1R13L, PPP1R7, PPP4R2, PRDM15, PRDM16, PRDX2, PRDX3, PRDX5, PRELID1, PRIM2, PRKACA, PRKCSH, PROS1, PSIP1, PSMB1, PSMB3, PSMC1, PSPC1, PTGES2, PTPMT1, PWWP3A, PWWP3B, PYGO1, QPCTL, QTRT2, RAB11B, RAB1B, RAB28, RAB2B, RAB34, RAB39B, RAB3GAP1, RAD9A, RALBP1, RAPGEF5, RARB, RASSF2, RB1, RBBP7, RBM45, RBP7, REP15, RETREG2, RHBDD1, RHNO1, RHOD, RLF, RMDN2, RNASEK, RNF157, RNF25, RNLS, RPAIN, RPS6KA2, RSBN1, S1PR5, SALL1, SAMD4A, SAR1B, SCD, SDCBP, SDHA, SDHAF3, SEC11C, SEPTIN2, SERF1A, SERF2, SESN2, SETD1B, SETDB1, SF3A1, SF3B5, SH3BGRL3, SHISAL2A, SIGLEC10, SIRPA, SIVA1, SIX1, SLC16A13, SLC25A11, SLC25A25, SLC38A3, SLC41A1, SMARCA5, SNRNP25, SNRPD2, SNRPF, SNRPN, SNUPN, SOD1, SOSTDC1, SP6, SPECC1, SPG21, SPR, SPTAN1, SRBD1, SRSF12, SSBP1, SSTR2, STMP1, STRIP2, STX2, STXBP3, SUCLG1, SUMO3, SYCP2, TAB2, TAB3, TAF1A, TBC1D24, TBC1D4, TBCA, TCAF1, TCEAL8, TCF20, TECR, TFRC, THAP11, THOC2, THOC3, TIGD3, TIMELESS, TIMM8B, TKFC, TKT, TLE2, TLE5, TMA7, TMEM131, TMEM147, TMEM14A, TMEM254, TMEM43, TMEM63A, TMOD2, TMUB1, TNFSF12, TNKS, TOLLIP, TOR1AIP1, TOR2A, TP53BP1, TP53I13, TPGS1, TPP1, TRAPPC3, TRIM4, TRMT112, TRPV2, TSPAN3, TSPAN31, TSPAN32, TTC33, TUBA1A, TUBB, TUBB2A, TUFM, TXN2, TXNL4A, TXNRD2, UBE2J1, UBE4B, UBL4A, UBQLNL, UBR1, UBXN6, UFC1, UGCG, UNC119, UPRT, UQCC2, UQCC5, UQCR10, USP32, USP54, UTRN, VAMP7, VDAC3, VIPAS39, VPS11, VWA1, VXN, WAC, WDFY1, WNT6, WWP1, XTBD1, YARS1, YPEL3, ZBTB33, ZC3H11A, ZC3H13, ZDHHC8, ZFTA, ZNF23, ZNF292, ZNF358, ZNF383, ZNF428, ZNF575, ZNF638, ZNF644, ZNF853, ZNHIT1, ZSCAN16
